Paper: PMC10259477 (part 2 of 5)
Gene lists read by software from the paper's tables and supplementary files (Rummagene). Names were converted to human gene symbols, whatever the organism studied; row order is not kept.

Column: elife-85970-supp3.xlsx-HVC-id; elife-85970-supp4.xlsx-HVC-id
Caption: identify pathways that show coherent gene expression responses to song destabilization (Figure 3H and **Supplementary file 3**)  GSEA statistics Gene set enrichment analysis of song destabilization-associated genes
Genes (1697): AAMDC, AARS1, AASDH, ABCA3, ABCC4, ABCD3, ABCG1, ABHD12, ABHD18, ABHD3, ABHD6, ABLIM2, ABR, ABRAXAS2, ACAT1, ACBD7, ACE, ACKR3, ACOT9, ACP1, ACP6, ACSBG2, ACSL6, ACVR1, ACVR2A, ACVR2B, ACYP1, ADAM10, ADAM23, ADAMTS6, ADAMTSL2, ADAMTSL3, ADARB1, ADARB2, ADAT2, ADCYAP1, ADD1, ADGRB1, ADGRF4, ADGRL4, ADPRS, ADRA2A, ADSS1, ADSS2, AEBP1, AFF4, AGFG1, AGGF1, AGO3, AGPAT2, AGTPBP1, AIF1L, AK9, AKAP12, AKAP5, ALDH16A1, ALDH1A2, ALKBH5, AMBRA1, AMER1, AMFR, AMIGO3, AMMECR1L, AMN1, AMOT, AMZ1, ANAPC11, ANAPC13, ANAPC2, ANKFN1, ANKMY2, ANKRD10, ANKRD11, ANKRD17, ANKRD46, ANKRD49, ANXA4, ANXA6, AOAH, AP1G1, AP3D1, AP3M1, AP4M1, API5, APOA1, APOH, AQP1, ARAP3, ARC, ARF1, ARF3, ARFIP1, ARFIP2, ARFRP1, ARHGAP20, ARHGAP32, ARHGAP6, ARHGEF5, ARID4A, ARID5B, ARK2C, ARL13B, ARL4C, ARMH4, ARPC2, ARPP19, ASB7, ASPNAT, ATAD2B, ATF3, ATF7IP, ATG12, ATG13, ATG4B, ATG4C, ATL1, ATOH8, ATP11B, ATP11C, ATP13A2, ATP13A3, ATP1A1, ATP1B2, ATP2A3, ATP2B1, ATP2B2, ATP2B4, ATP5F1D, ATP6V0A2, ATP6V0C, ATP6V0E1, ATP6V1H, ATP8A2, ATP8B1, ATP8B2, ATRAID, ATRNL1, ATXN2, ATXN3, ATXN7L1, ATXN7L3, AXIN1, AZIN1, B2M, B3GLCT, B4GALT4, BACE2, BACH1, BASP1, BBS7, BCAN, BCHE, BCL2L11, BCR, BDNF, BEND6, BHLHE41, BIN3, BLTP2, BLZF1, BMS1, BNIP3, BOK, BOLA3, BRD2, BRPF3, BRSK2, BSG, BTBD10, BTBD3, BTBD6, BTD, BYSL, C1QL3, C1QTNF4, C2CD2, C9orf72, CA10, CAB39L, CABIN1, CACNA2D2, CACNB2, CACNG4, CACUL1, CADM1, CADM2, CALB2, CALN1, CAMK1D, CAMK2A, CAMK2B, CAMK2D, CAMK2N1, CAMK4, CAMKMT, CAMKV, CAMSAP2, CAMTA1, CAP2, CARMIL1, CARTPT, CASD1, CASK, CAT, CAVIN2, CBARP, CBFA2T3, CBLN2, CBX1, CCDC127, CCDC14, CCDC181, CCDC28A, CCDC59, CCDC61, CCDC80, CCDC88A, CCDC88C, CCDC90B, CCK, CCND2, CCND3, CCNG1, CCNK, CCNY, CCP110, CCPG1, CCSAP, CD24, CD74, CD82, CD9, CD99, CDC34, CDC40, CDC42BPA, CDCA4, CDH19, CDK12, CDK2AP1, CDKL5, CDR2L, CDS2, CELA3B, CELF5, CELSR3, CENATAC, CENPC, CENPM, CENPV, CEP350, CEP57L1, CEP85, CERCAM, CFAP20, CFH, CGGBP1, CHAC1, CHEK1, CHGB, CHMP1B, CHPF, CHRD, CHRNA4, CIAPIN1, CIRBP, CLASP2, CLDN11, CLN5, CLP1, CLPTM1, CLPTM1L, CLU, CMPK2, CMTR2, CNGB1, CNIH3, CNKSR2, CNKSR3, CNMD, CNNM1, CNOT4, CNOT9, CNST, CNTNAP5, COG3, COL12A1, COL13A1, COL25A1, COL4A2, COLEC10, COLEC11, COMMD6, COP1, COPS6, COPZ1, CORIN, COXFA4L2, CPEB3, CPLX2, CPLX3, CPNE4, CRABP1, CRB1, CREG1, CREM, CRHBP, CRHR1, CRHR2, CRIM1, CRIP1, CRKL, CRTAC1, CRYAB, CRYZ, CSMD3, CSPG5, CST7, CTSL, CTTN, CTXN1, CUL2, CUL4B, CUL5, CWC25, CYLD, CYSTM1, DAAM1, DAB2, DACT1, DAP, DAP3, DAPK3, DBI, DBR1, DCAF10, DCAF12, DCBLD1, DCTN1, DCUN1D1, DCXR, DDOST, DDRGK1, DDX17, DDX49, DEGS1, DEK, DENND5A, DGCR8, DGKE, DHRSX, DHX35, DIAPH2, DIP2B, DIP2C, DIPK1C, DIRAS2, DISC1, DLG1, DLG2, DLG5, DNAAF11, DNAJA4, DNAJC25, DNAJC5G, DNAJC6, DNAL1, DNALI1, DNM1, DNM2, DNM3, DNMT1, DOCK11, DOHH, DPH5, DPP10, DPP6, DPY19L3, DPY30, DRD3, DST, DUS1L, DUSP1, DUSP14, DUSP5, DYNC1H1, DYNC1I2, DYNC1LI1, DYRK3, DYRK4, DZANK1, ECD, ECH1, ECHS1, ECRG4, EDEM3, EEA1, EEF2, EEFSEC, EEPD1, EFNA2, EGF, EGR1, EGR2, EIF2B1, EIF3A, EIF4G3, EIF5A2, ELAC2, ELAPOR1, ELL, ELMOD2, ELMOD3, ELOA, ELOB, ELOC, ELOVL5, ELP1, EML1, EML6, EMSY, ENKD1, ENTPD3, ENTPD6, EP300, EPB41L1, EPDR1, EPHB6, EPN3, EPOP, EPOR, ERBB4, ERC2, ERG28, ERP29, ESD, ESF1, ESRRB, EWSR1, EXOC3L1, EXOSC5, EYA2, F3, FA2H, FAAP100, FABP7, FAF1, FAM13A, FAM13B, FAM163B, FAM184A, FAM184B, FAM204A, FAM20A, FAM20B, FAM3C, FAM81A, FANCF, FARP1, FASTKD4, FBXL16, FBXO25, FBXO30, FBXO34, FBXO45, FBXO8, FBXW4, FBXW5, FBXW7, FDFT1, FEN1, FER, FEZF2, FGD6, FGF10, FGF14, FGF5, FGFR3, FHDC1, FHL1, FHOD3, FIBCD1, FIG4, FIGN, FILIP1L, FKBP11, FKBP1B, FKBP8, FLAD1, FLII, FLOT1, FLRT2, FMOD, FN1, FNDC9, FNTA, FOS, FOSL2, FOXC2, FOXG1, FOXK1, FOXL2, FOXO3, FOXO6, FOXP1, FOXRED1, FRYL, FSTL5, FXYD2, FXYD6, FYN, GABRA1, GABRA2, GABRD, GADD45B, GADL1, GAK, GAP43, GAS2L1, GAS7, GATC, GATD1, GATM, GBX2, GCC2, GCNT2, GDNF, GDPD5, GEMIN2, GFAP, GFER, GFRA1, GFRA2, GGH, GGPS1, GHITM, GJC2, GLG1, GLI3, GLIS3, GLOD4, GLRX5, GLS, GLUD1, GM2A, GNA11, GNAI2, GNAI3, GNAS, GNB1, GNE, GNG3, GNL2, GNL3, GOLGA4, GOLGA7B, GOLIM4, GOLPH3L, GOLT1B, GORAB, GPBP1, GPC3, GPER1, GPHN, GPLD1, GPN3, GPR12, GPR139, GPR162, GPR37, GPR78, GPRC5B, GPRIN1, GPX3, GRB14, GRHPR, GRIA4, GRIK1, GRIN1, GRIN3A, GRIP1, GRIP2, GRK5, GRK6, GRP, GSE1, GSG1L, GSS, GTF2F1, GTF3C5, GUCY1A2, GUK1, HAPLN2, HBS1L, HCFC2, HDGFL3, HEATR5A, HEATR5B, HECW2, HELLS, HELZ, HERPUD2, HEY1, HGS, HHAT, HIBCH, HIC2, HIGD1A, HIP1, HIPK3, HMBS, HMG20A, HMGA1, HMGB1, HMGN1, HNRNPR, HOMER1, HOPX, HPCAL4, HPS1, HS6ST3, HSD17B4, HSD17B7, HSP90B1, HSPA13, HSPA5, HSPB7, HSPB8, HSPD1, HTATIP2, HTR4, HTRA2, HUNK, HYCC2, ICE1, ID2, IDE, IDH2, IDI1, IER5L, IFI30, IFIH1, IFITM10, IFT46, IFT56, IFT80, IFT81, IGF2, IGFBP2, IGFBP4, IL11RA, IL12A, IL17D, IL1RAPL2, IL34, ILKAP, IMMP2L, IMPA1, ING1, ING5, INHBB, INPP5J, INPP5K, INSR, INTS12, INTU, IP6K2, IP6K3, IQGAP2, IRAK2, IRF2BP2, IRS2, ISCA2, ISOC1, ITFG1, ITGB1, IVD, JADE2, JADE3, JAM3, JCAD, JKAMP, JMJD1C, JMY, KANK3, KATNAL1, KBTBD3, KCNA4, KCNAB1, KCNC2, KCNF1, KCNH5, KCNH7, KCNJ2, KCNJ6, KCNJ9, KCNK3, KCNMA1, KCNN2, KCNQ2, KCNRG, KCNS1, KCNS3, KCTD1, KCTD16, KCTD4, KDM5A, KDM6A, KIAA0319L, KIAA0513, KIAA1217, KIDINS220, KIF13A, KIF21B, KIFC3, KITLG, KLF15, KLHDC10, KLHL18, KLHL28, KLHL36, KNDC1, KPNA6, KPNB1, LAMP3, LANCL2, LANCL3, LAP3, LAPTM4A, LAPTM5, LAS1L, LCA5, LCOR, LCP1, LDLRAD4, LEF1, LEO1, LEPROT, LEPROTL1, LGALSL, LGI3, LGMN, LHFPL6, LHX8, LHX9, LIMA1, LIN7A, LINGO1, LINGO3, LIPG, LMO2, LMO4, LMO7, LMOD1, LMTK2, LONP1, LONRF3, LPCAT1, LPCAT3, LPGAT1, LPL, LPP, LRBA, LRFN5, LRGUK, LRMDA, LRRC28, LRRC4B, LRRC57, LRRK2, LRRTM1, LRRTM2, LRWD1, LSG1, LSM1, LSM4, LSM7, LTBP2, LURAP1, LUZP2, LXN, LYAR, LYPD1, LYRM1, LZTS3, M1AP, MAF1, MAFB, MAFF, MAGI2, MAN1A1, MAP1B, MAP2K1, MAP2K2, MAP3K1, MAP6, MAP7D1, MAP7D2, MAP9, MAPK10, MAPK4, MAPKAP1, MAPKBP1, MARVELD1, MAST2, MAT2B, MATCAP1, MBD4, MBP, MCRIP1, MCTS1, MCU, MDGA2, MED1, MED14, MED23, MED6, MEF2C, MEI4, MEIS2, MEMO1, MESD, METAP2, METTL14, METTL26, METTL27, MEX3A, MFGE8, MGARP, MGAT3, MGLL, MGP, MIA3, MICALL1, MICU2, MIPEP, MIS18A, MKNK1, MLH1, MLLT1, MLX, MLXIP, MMAA, MMD2, MMP16, MN1, MNS1, MNT, MOCS3, MORN4, MPHOSPH6, MPHOSPH8, MPRIP, MREG, MRPL11, MRPL21, MRPL27, MRPL34, MRPL37, MRPL40, MRPL41, MRPL42, MRPL51, MRPL52, MRPL58, MRPS28, MRPS7, MSANTD4, MSI2, MSL1, MSRB2, MSTO1, MTA1, MTERF2, MTM1, MTMR9, MTOR, MTPN, MTR, MTSS1, MXD4, MYCN, MYH11, MYL9, MYO10, MYO1E, MYO6, MYSM1, NAA15, NAA20, NABP1, NACC2, NADK2, NANOS1, NARS1, NAT10, NATD1, NAV3, NBR1, NCALD, NCAPD2, NCBP3, NCKAP1, NCKAP5, NCKIPSD, NCOA3, NCOA7, NDNF, NDST1, NDUFA13, NDUFB4, NDUFS6, NEBL, NEDD8, NEFL, NEFM, NEK11, NEK8, NEK9, NELL2, NEO1, NET1, NETO1, NEUROD1, NEUROD6, NFATC1, NFE2L1, NFKBIZ, NFXL1, NHSL2, NID1, NIM1K, NIP7, NIPA1, NKIRAS1, NKX6-2, NLGN1, NLGN4X, NMB, NMNAT2, NMRK2, NOA1, NOG, NOP10, NOTCH2, NOX4, NPEPPS, NPM1, NPM3, NPNT, NPR2, NPTN, NPTX1, NPTX2, NPTXR, NPW, NPY, NPY2R, NR0B1, NR2F2, NR4A1, NR4A3, NRARP, NRCAM, NRDE2, NRGN, NRN1L, NRP1, NSG1, NSRP1, NT5C2, NT5C3A, NTN1, NTNG2, NTS, NUBPL, NUDT9, NUP133, NUP62CL, NUTF2, NXNL1, NXPH1, NYX, OAF, OAZ1, OAZ2, OCLN, OGA, OGDHL, OGFR, OLFM1, OMA1, OPRL1, ORMDL1, OSBPL10, OSBPL2, OSBPL6, OTX1, P4HTM, PACS2, PACSIN2, PANK3, PAPPA, PARP6, PARVA, PATJ, PCBP2, PCDH11X, PCDH18, PCF11, PCLO, PCNX4, PCP4, PCSK1, PCSK2, PCSK6, PCTP, PDCD2, PDCD2L, PDCD5, PDE10A, PDE4C, PDGFRB, PDIA5, PDLIM5, PDPR, PDZD8, PELO, PEX11G, PFKFB3, PFN1, PGAP3, PGBD5, PGLS, PGM1, PGM2L1, PGP, PGPEP1, PGS1, PHACTR2, PHETA2, PHF20L1, PHF21B, PHF23, PHGDH, PHLDA2, PHTF2, PHYHIPL, PI4KA, PIAS1, PID1, PIH1D1, PIM3, PIN1, PITPNB, PITPNC1, PKNOX1, PLAC8, PLAC9, PLCH2, PLD4, PLEKHG1, PLP1, PLPP3, PLPP4, PLPP6, PLPP7, PLPPR3, PLXDC2, PLXNB1, PNN, PNP, PNRC1, POLQ, POLR2I, POLR3D, POMT1, POPDC1, POT1, POU3F2, PPARG, PPCDC, PPFIBP1, PPM1B, PPM1E, PPM1F, PPM1L, PPME1, PPP1R9A, PPP3CB, PPP4R3A, PRAG1, PRAM1, PRELID3A, PRELP, PREX1, PRKAA1, PRKAB2, PRKCD, PRLR, PRNP, PROCA1, PROM1, PRP4K, PRPF3, PRR18, PRRG3, PSD2, PSIP1, PSMA4, PSMD1, PSMD12, PSMD13, PSMF1, PSRC1, PTBP2, PTGDS, PTGFR, PTMA, PTMS, PTP4A3, PTPMT1, PTPN21, PTPRE, PTPRG, PTPRJ, PTPRO, PTPRS, PTTG1, PUM1, PVALB, PWP1, PWWP3A, PXK, QRFPR, QSOX1, QSOX2, QTMAN, R3HDM2, RAB11FIP2, RAB11FIP5, RAB13, RAB19, RAB30, RAB4A, RABEPK, RAC2, RAD1, RAD54L, RAI2, RALGDS, RALGPS1, RALYL, RAMP1, RAN, RANBP1, RANBP10, RANGAP1, RAP2A, RASGEF1A, RASGRP3, RASL11B, RASSF1, RBBP4, RBBP5, RBFOX2, RBM22, RBM24, RBM27, RBM41, RBMS1, RCBTB1, RDH10, REC114, REEP2, RERG, REV1, REXO2, RFC1, RFNG, RFWD3, RGCC, RGL1, RGS17, RGS6, RGS7, RGS7BP, RHBDL3, RHOBTB2, RHOJ, RHOU, RIC8B, RICTOR, RIOK3, RIOX2, RIT2, RLF, RMDN3, RND3, RNF11, RNF126, RNF144A, RNF149, RNF157, RNF2, RNF20, RNF212B, RNPEP, ROBO2, ROCK1, RPA1, RPH3A, RPL11, RPL13A, RPL18, RPL29, RPL30, RPL32, RPL36A, RPL38, RPL39, RPLP1, RPP38, RPRD1A, RPRD1B, RPRML, RPS12, RPS13, RPS15A, RPS17, RPS19BP1, RPS24, RPS26, RPS27, RPS29, RPS3A, RPS6KA3, RPS6KA5, RREB1, RSL1D1, RSPO2, RSRC2, RTKN2, RTN4R, RTN4RL1, RUNDC3A, RUSC1, RUVBL1, RXYLT1, RYR2, S100B, SACM1L, SACS, SALL3, SAMD11, SAMD4A, SAMTOR, SAP30, SAP30L, SARNP, SART3, SATB1, SBSPON, SCAMP4, SCAMP5, SCAPER, SCG2, SCLT1, SCMH1, SCN1B, SCN4B, SCNN1G, SCP2, SCRN3, SCRT2, SCYL3, SDC2, SDC3, SDCCAG8, SEC16A, SEC22A, SEC22C, SEC24B, SEC24C, SECISBP2L, SELENBP1, SELENOO, SELENOP, SELENOW, SEMA3A, SEMA3E, SEMA4B, SEMA6D, SENP1, SERBP1, SERF2, SERGEF, SETD4, SF3B3, SFPQ, SFSWAP, SFXN4, SGMS2, SGO2, SGSM2, SGSM3, SGTA, SGTB, SH3D19, SH3PXD2A, SH3RF3, SHISAL1, SHLD3, SHOC2, SIAH1, SIK1, SIK2, SIK3, SIN3A, SIX2, SIX3, SKA3, SKIC3, SKOR1, SLC10A1, SLC10A4, SLC16A6, SLC17A6, SLC20A1, SLC24A4, SLC25A1, SLC25A10, SLC25A19, SLC25A25, SLC25A29, SLC26A5, SLC29A1, SLC2A13, SLC30A1, SLC30A6, SLC32A1, SLC35A1, SLC35A4, SLC35B4, SLC35F1, SLC35H1, SLC37A2, SLC38A12, SLC38A9, SLC39A1, SLC39A11, SLC41A1, SLC43A2, SLC44A5, SLC4A11, SLC4A1AP, SLC4A3, SLC4A4, SLC4A5, SLC52A3, SLC6A11, SLC6A6, SLC7A14, SLC8A2, SLC8A3, SLIT3, SLITRK2, SLITRK5, SLMAP, SMAD7, SMAP2, SMC3, SMCHD1, SMCO4, SMIM11, SMIM12, SMIM32, SMIM7, SMPDL3B, SMS, SMYD5, SNAI2, SNAPC2, SNCA, SNED1, SNRNP25, SNRPA1, SNRPB2, SNRPE, SNTG1, SNTN, SNX1, SNX13, SOD3, SOSTDC1, SOX4, SOX5, SOX6, SPATA7, SPATS2L, SPCS1, SPECC1L, SPINK2, SPIRE2, SPOCK1, SPOCK3, SPON1, SPOPL, SPPL3, SPTBN1, SRA1, SRBD1, SRD5A2, SRF, SRGAP2, SRGN, SRRM1, SRRM3, SRSF4, SSBP3, SST, SSTR1, SSX2IP, ST6GAL1, STAG1, STAG2, STARD10, STARD4, STARD7, STAT1, STC1, STC2, STIM2, STK11, STK16, STK38, STK39, STMN2, STN1, STON1, STX5, STX8, STXBP1, STXBP3, STXBP5L, SUPT16H, SURF6, SV2A, SVOP, SYCE3, SYNC, SYNCRIP, SYT11, SYT12, SYT13, SYT2, SYT4, SYTL1, SYVN1, TAB1, TADA1, TAF1B, TAFA1, TAFA2, TAGLN3, TANGO6, TBC1D14, TBC1D8B, TBC1D9, TBCD, TCEANC, TCF12, TCF7L2, TCTN3, TDG, TEAD3, TECR, TENM4, TENT5A, TENT5D, TEPSIN, TET1, TET2, TEX2, TEX55, TGFBR2, TGFBRAP1, THAP12, THAP5, THNSL1, THRB, THSD7A, THY1, TIMM21, TIMM44, TJP1, TK2, TKFC, TLE1, TLE3, TLN1, TMBIM4, TMBIM6, TMED3, TMED4, TMEM109, TMEM121, TMEM131L, TMEM141, TMEM158, TMEM163, TMEM178B, TMEM179, TMEM200A, TMEM200C, TMEM201, TMEM203, TMEM213, TMEM218, TMEM229B, TMEM248, TMEM269, TMEM278, TMEM35A, TMEM35B, TMEM41A, TMEM42, TMEM47, TMEM63A, TMEM64, TMEM82, TMTC4, TNFRSF21, TNNC1, TNPO1, TOMM34, TOP1, TOX2, TOX3, TPBGL, TPCN2, TPGS1, TPM2, TPM4, TPPP3, TRAFD1, TRAK1, TRAPPC1, TRAPPC11, TRAPPC13, TRAPPC8, TRARG1, TRERF1, TRIB1, TRIL, TRIM14, TRIM9, TRIP12, TRMT11, TRMT6, TRPC4, TRPM2, TRPS1, TSC2, TSHZ2, TSHZ3, TSN, TSPAN13, TSPAN5, TSPAN7, TSR1, TSSC4, TSTD3P, TTC1, TTLL1, TTLL12, TTLL7, TUFM, TUSC1, TXNIP, TYMS, TYRO3, U2SURP, UAP1, UBA2, UBA52, UBE2D2, UBE2D3, UBE2I, UBE2K, UBN1, UBTD1, UBXN2A, UCHL3, UFC1, UGGT2, UHMK1, ULK1, UNC119, UNC5B, UPF1, UPF2, URI1, UROD, USE1, USH1C, USH2A, USP1, USP16, USP24, USP30, USP31, USP33, USP5, USP8, UTP18, UTP23, UTP4, UVSSA, VAMP1, VAMP8, VCAM1, VCL, VEZF1, VGLL3, VMP1, VPS36, VPS4B, VPS50, VPS8, VSTM2B, VSTM2L, WAC, WASHC5, WDR19, WDR35, WDR43, WDR44, WDR5, WDR7, WDTC1, WNK2, WNT10A, WNT7A, WRN, WSB2, XBP1, XRCC2, XYLT2, YIPF4, YOD1, YTHDF1, YTHDF3, YWHAB, ZBTB26, ZBTB38, ZBTB42, ZBTB46, ZBTB5, ZBTB7A, ZC3H12A, ZC3H15, ZC3H7B, ZCCHC17, ZDHHC22, ZDHHC23, ZDHHC3, ZDHHC7, ZDHHC8, ZEB1, ZER1, ZFAND5, ZFAND6, ZFR, ZFX, ZFYVE26, ZFYVE28, ZFYVE9, ZMAT4, ZMIZ1, ZMPSTE24, ZNF341, ZNF385D, ZNF407, ZNF513, ZNF532, ZNF618, ZNF622, ZNF652, ZNF830, ZNF831, ZNRF3, ZPR1, ZRANB1, ZSWIM8, ZYG11B, ZZEF1

Column: elife-85970-supp3.xlsx-HVC-hub_name_s1_pvalue; elife-85970-supp4.xlsx-HVC-hub_name_s1_pvalue
Genes (18): ADAT2, ANAPC11, CLPTM1L, CUL2, DENND5A, GCNT2, NDUFB4, NOP10, NRGN, OAZ1, RPL29, RPL30, RPL32, RPL36A, RPLP1, RPS15A, RPS17, RPS27

Column: elife-85970-supp3.xlsx-HVC-Unnamed_84; elife-85970-supp4.xlsx-HVC-Unnamed_84
Genes (142): AAMDC, ACVR2A, ADAT2, ADSS1, AGTPBP1, ALDH1A2, ANAPC11, ARF3, ARID5B, ATP11C, ATP1A1, ATP2B4, ATXN7L1, BCR, BEND6, BLTP2, BOLA3, BYSL, CAMK1D, CAMK2A, CAMK2N1, CAMTA1, CASD1, CCK, CELA3B, CHMP1B, CHPF, CHRD, CLPTM1L, CNOT9, COXFA4L2, CRIP1, CST7, CUL2, CYSTM1, DENND5A, DIP2C, ECRG4, EEFSEC, EPB41L1, FGF14, FIBCD1, FMOD, FOSL2, FXYD6, GCNT2, GNAS, GRP, HIPK3, HTR4, IGFBP4, IL1RAPL2, INPP5J, INPP5K, IP6K2, ITFG1, KCNH5, KCNH7, KLHL18, KPNA6, LAMP3, LHFPL6, LRBA, LZTS3, MBD4, MCRIP1, MCU, METTL27, MLH1, NCBP3, NDUFB4, NDUFS6, NET1, NETO1, NOP10, NPY, NRCAM, NRGN, OAZ1, OGDHL, PCDH18, PCSK2, PGAP3, PGLS, PI4KA, PIM3, POLQ, PPM1L, PPP4R3A, PRELP, PSMF1, PTMS, PVALB, RAB11FIP2, RAB4A, RALYL, REXO2, RNF144A, RNF149, RPA1, RPL29, RPL30, RPL32, RPL36A, RPLP1, RPS15A, RPS17, RPS24, RPS27, RTN4R, RYR2, SCN4B, SEC22A, SECISBP2L, SGTB, SH3PXD2A, SH3RF3, SHLD3, SKOR1, SLC16A6, SLC4A5, SNED1, SNRNP25, STIM2, STX8, STXBP1, STXBP3, SUPT16H, TAGLN3, TKFC, TMEM158, TMEM269, TMEM35B, TRAPPC11, TRIM14, VCAM1, VGLL3, ZDHHC3, ZER1, ZNF385D, ZNF513, ZNRF3

Column: elife-85970-supp3.xlsx-HVC-Unnamed_85; elife-85970-supp4.xlsx-HVC-Unnamed_85
Genes (232): AAMDC, ADGRB1, ADPRS, ADSS1, AGTPBP1, ALDH1A2, ATG13, ATG4B, ATP11C, ATP13A3, ATP1A1, ATP2B2, ATP2B4, ATXN7L1, BCR, BEND6, BLTP2, BYSL, CABIN1, CADM2, CAMK1D, CAMK2A, CAMK2N1, CAMKMT, CAMKV, CAMTA1, CARMIL1, CASD1, CCDC88A, CCNK, CD82, CDS2, CELA3B, CENATAC, CHMP1B, CHPF, CHRD, CIRBP, CNOT9, COL25A1, COPZ1, CPEB3, CRIP1, DAP, DBI, DCAF10, DIP2C, DNM3, DPP6, EDEM3, EEFSEC, EIF4G3, ELOC, ENKD1, EPB41L1, ERBB4, ERC2, EWSR1, FGF14, FGFR3, FIBCD1, FKBP8, FMOD, FOSL2, FXYD6, GABRD, GNAS, GNE, GPR37, GRP, HIC2, HIPK3, HMGA1, HTR4, IFI30, IGFBP4, IL11RA, INPP5J, INPP5K, INTU, IP6K2, JADE2, KCNH7, KCNS3, KLHL18, KPNA6, LAMP3, LEPROT, LGALSL, LHFPL6, LHX8, LMO2, LMO7, LRBA, LZTS3, MAP3K1, MAP7D2, MBD4, MBP, MCRIP1, MCU, MED6, METTL27, MGLL, MLH1, MPRIP, MRPL52, MTM1, MXD4, MYH11, NCBP3, NCKIPSD, NDUFS6, NEFL, NET1, NETO1, NEUROD1, NPTXR, NPY2R, NR4A3, NRCAM, NUDT9, OGDHL, PCDH18, PCNX4, PCSK2, PCSK6, PEX11G, PFN1, PGLS, PGM2L1, PHTF2, PI4KA, PIM3, PLD4, POLQ, PPM1L, PPP4R3A, PRELP, PSMF1, PTMS, PTPRE, PTPRS, PVALB, PXK, RAB11FIP2, RAB4A, RABEPK, RBMS1, REC114, REXO2, RLF, RNF144A, RNF149, RPA1, RPL13A, RPL38, RPL39, RPS13, RPS19BP1, RPS29, RTN4R, RYR2, SACS, SAMD11, SCN1B, SCN4B, SCNN1G, SCYL3, SDC2, SEC16A, SEC22A, SEC24C, SECISBP2L, SGTB, SH3PXD2A, SH3RF3, SHOC2, SIAH1, SKOR1, SLC16A6, SLC17A6, SLC35B4, SLC4A5, SLC6A6, SLMAP, SMAP2, SMCHD1, SNAPC2, SNED1, SOD3, SOX6, SPATA7, SPIRE2, SRGN, STIM2, STXBP1, STXBP5L, SUPT16H, SYT11, SYT12, SYVN1, TAGLN3, TBC1D14, TBCD, TCF12, TKFC, TLE1, TMBIM4, TMEM121, TMEM269, TMEM35B, TOP1, TPBGL, TRAPPC11, TRIM14, UBA52, UBE2D2, USP16, USP8, VGLL3, WDR19, WDR7, ZDHHC22, ZDHHC3, ZER1, ZFYVE26, ZFYVE9, ZNF385D, ZNF513, ZNRF3, ZRANB1

Column: elife-85970-supp3.xlsx-HVC-Unnamed_86; elife-85970-supp4.xlsx-HVC-Unnamed_86
Genes (125): ACKR3, ACP1, ADAM10, ADGRB1, AGGF1, ALKBH5, AMIGO3, ANKRD49, ATP2B2, ATP6V1H, BCHE, CADM2, CALN1, CARMIL1, CBFA2T3, CD82, CIRBP, CNOT4, CUL4B, DBI, DCAF12, DNM1, DYRK3, EDEM3, EGF, ERC2, FGF5, FKBP1B, FOXP1, GHITM, GM2A, GPR37, GRIN1, GRIN3A, GRIP2, GUK1, HIBCH, HIP1, HMGA1, IER5L, IGFBP2, IRF2BP2, JADE2, JMJD1C, LCP1, LEPROTL1, LGALSL, LMO7, LRRC57, MAP7D2, MGLL, MPRIP, MRPL37, MRPL40, MRPS7, MTPN, NAA20, NCOA3, NEBL, NEFL, NEUROD1, NLGN4X, NPM1, NPTN, NR4A3, NSRP1, OPRL1, PCDH11X, PDGFRB, PGM2L1, PHTF2, PITPNC1, PLXNB1, PNN, POLR2I, PROM1, PTMA, PTPRS, PXK, REC114, RPL13A, RPL38, RPL39, RPS13, RPS19BP1, RPS29, SACS, SART3, SEC16A, SEC24C, SHOC2, SLC17A6, SLC6A6, SLC7A14, SLMAP, SMAP2, SNRPA1, SOX6, SPATA7, SPIRE2, SPPL3, SRRM1, SRRM3, SST, STAG2, SYT11, TBC1D14, TCEANC, THY1, TMBIM4, TMBIM6, TMED4, TMEM121, TOP1, TPBGL, TRIM9, TSHZ2, TSPAN13, UBA52, UBE2D2, USP16, WDR19, WDR44, ZBTB46, ZFYVE9

Column: elife-85970-supp3.xlsx-HVC-Unnamed_87; elife-85970-supp4.xlsx-HVC-Unnamed_87
Genes (88): ABHD6, ACP1, ADAM10, ADD1, ADSS2, AMIGO3, AP3M1, ATP6V1H, BCHE, CBFA2T3, CBX1, CDC42BPA, CEP57L1, CUL4B, DCUN1D1, DNAJA4, DNM1, DRD3, DYRK3, FBXL16, FBXO34, FEN1, FGF5, FKBP1B, FOXK1, GADD45B, GHITM, GM2A, GPRC5B, HIP1, HMGB1, HSD17B4, JCAD, JMJD1C, KATNAL1, LINGO3, LRRC4B, MEF2C, MLX, MN1, MNT, MTA1, MTMR9, MTSS1, NAA20, NEBL, NEFM, NFE2L1, NLGN4X, NPM1, NPM3, NSG1, NSRP1, PACS2, PACSIN2, PDGFRB, PITPNC1, PLXDC2, PNN, POLR2I, PPM1B, PREX1, PROM1, PTTG1, RAMP1, SCAPER, SERGEF, SLC26A5, SLC35A4, SMS, SRRM1, SRRM3, SST, STAG2, TCEANC, TENM4, THY1, TMED4, TRIM9, TSPAN13, TSPAN7, TYRO3, U2SURP, UPF2, USP31, VPS4B, XBP1, ZBTB46

Column: elife-85970-supp3.xlsx-HVC-Unnamed_88; elife-85970-supp4.xlsx-HVC-Unnamed_88
Genes (28): ABHD6, ABRAXAS2, ARC, CBX1, CHGB, DCUN1D1, DRD3, FAM13B, FAM81A, KATNAL1, LPGAT1, LUZP2, MTA1, MTMR9, NEFM, NFE2L1, NSG1, NTS, PACS2, PRRG3, SERBP1, SERGEF, SMS, TSPAN7, TYRO3, UPF2, USP31, ZBTB38

Column: elife-85970-supp3.xlsx-HVC-Unnamed_89; elife-85970-supp4.xlsx-HVC-Unnamed_89
Genes (34): ABRAXAS2, ARC, BBS7, BDNF, CHGB, CNMD, DIP2B, DNAL1, ELMOD2, FABP7, FAM13B, FAM20A, FAM81A, FLRT2, FOXO3, GPC3, HBS1L, HSP90B1, KCNS1, LPGAT1, LUZP2, NR0B1, NTS, PRRG3, SACM1L, SERBP1, SPTBN1, SYNC, TBC1D9, UBA2, UBE2D3, UNC119, YWHAB, ZBTB38

Column: elife-85970-supp3.xlsx-HVC-Unnamed_90; elife-85970-supp4.xlsx-HVC-Unnamed_90
Genes (15): ATP6V0C, BASP1, CNMD, DIP2B, DLG2, ELMOD2, FAM204A, FAM20A, NR0B1, SIK1, SPTBN1, TBC1D9, TRAK1, UBE2D3, YWHAB

Column: elife-85970-supp3.xlsx-HVC-Unnamed_91; elife-85970-supp4.xlsx-HVC-Unnamed_91
Genes (17): ARFIP1, ARPP19, ATP6V0C, BASP1, CAB39L, DLG2, DUSP5, EEA1, ELOVL5, FAM204A, IDI1, PHLDA2, SGSM2, SIK1, SRSF4, TRAK1, TRPC4

Column: elife-85970-supp3.xlsx-HVC-Unnamed_92; elife-85970-supp4.xlsx-HVC-Unnamed_92
Genes (12): ARFIP1, ARPP19, CAB39L, DUSP5, EEA1, ELOVL5, IDI1, PCSK1, PHLDA2, SGSM2, SRSF4, TRPC4
